Paper: PMC10362259
Source: Rummagene, which extracts columns of genes from supplementary tables. Genes are given as human symbols even where the study used another organism, and not in the table's order.

Column: BLOODA_ADV-2022-009035-mmc1.pdf-4-Gene
Caption: Supplemental Methods, References, Figures, and Table
Genes (25): ADAMTS17, ASCL2, ATOH1, CITED4, CREB3L3, CYP2W1, EGR1, GBX1, H2BC17, H3C10, HABP4, HSPA6, MISP, NKX6-3, PAPLN, PLCD1, PROCA1, RPL3L, SIX5, SOX21, TCEA3, ZCCHC12, ZFP30, ZNF517, ZNF8

Column: BLOODA_ADV-2022-009035-mmc1.pdf-5-ASB15
Caption: Supplemental Methods, References, Figures, and Table
Genes (26): BBX, CDK8, CPEB2, ERCC1, HBP1, HMBOX1, LARP1B, LONP2, MBTD1, MCEE, METTL15, NDUFS1, NDUFS4, NEIL3, PPHLN1, RPAP2, RPS2, RPS27L, RPS6KC1, SEC11A, TSPYL2, UTRN, YAF2, ZBED6, ZNF627, ZNF778

Column: BLOODA_ADV-2022-009035-mmc1.pdf-6-TCFL5
Caption: Supplemental Methods, References, Figures, and Table
Genes (27): B3GLCT, CDK19, DICER1, DNAJB4, ERI2, FBXO16, GPT2, H2AX, HSD17B8, HYKK, KLHL42, LIN52, NFXL1, PHTF2, RBMS1, RFX7, RNASE3, RPL21, STRBP, TEP1, TEX12, YTHDC1, ZBTB41, ZBTB8A, ZKSCAN5, ZNF510, ZNF845

Column: BLOODA_ADV-2022-009035-mmc1.pdf-7-ZNF432
Caption: Supplemental Methods, References, Figures, and Table
Genes (6): CES3, EME1, PDIA3, PLAAT3, SLFN11, ZNF519
